Source: Rummagene, which extracts columns of genes from supplementary tables. Genes are given as human symbols even where the study used another organism, and not in the table's order.

Genes (8): GBP1 IFIT2 IRF7 MX1 SERPING1 STAT1 TLR8 UBE2L6
Column: main.nxml-Table_1-Gene

Genes (8): ABL1 GBP1 IFIT2 IRF7 MX1 SERPING1 STAT1 UBE2L6
Column: mmc2.docx-0-Gene

Paper: PMC11416298
